Gene lists read by software from the paper's tables and supplementary files (Rummagene). Names were converted to human gene symbols, whatever the organism studied; row order is not kept.

Genes (13): NFYC, DDIT3, ZRANB2, SREBF1, HOXB3, MCM7, IARS2, PANK2, SMC4, WWP2, NR6A1, COPZ1, TENM4
Column: ijms-24-05123.nxml--Intragenic_miRNA_Information
Caption: Finally, the significantly differentially expressed host genes in ARDs have been identified (**Table 3**)  Differentially expressed miRNA-host genes in age-related diseasesDDIT3HOXB3MCM7SMC4TENM4

Genes (5): DDIT3, MCM7, SMC4, HOXB3, TENM4
Column: ijms-24-05123.nxml--Differentially_Expressed_Gene
Caption: Finally, the significantly differentially expressed host genes in ARDs have been identified (**Table 3**)  Differentially expressed miRNA-host genes in age-related diseasesDDIT3HOXB3MCM7SMC4TENM4

Paper: PMC10049099
